Paper: PMC13408351
Source: Rummagene, which extracts columns of genes from supplementary tables. Genes are given as human symbols even where the study used another organism, and not in the table's order.

Column: 41467_2026_74076_MOESM7_ESM.xlsx-Fig_S3a-Unnamed_0
Genes (800): JAK1, PITPNC1, RPS5, CD63, TNFRSF9, CXCR3, ARHGEF1, RGS1, FTL, EGR1, RESF1, PDE7A, TCP1, KMT2A, RPL23A, RGS22, SCAND1, RPL8, MBNL1, ATP5F1E, ELOB, DUSP1, SOCS3, RAP1B, SOCS1, IDI1, CTLA4, IFI6, PTGER4, ID2, NFKB1, ODC1, TAPBP, CD96, RPSA, FXYD5, EIF2S3, ALG13, GLIPR1, IFT25, BST2, SPOCK2, UQCR10, EIF3F, CNOT6L, GNG2, CREM, RGS10, SC5D, SSR4, BTG2, RPS25, TUFM, NUP98, CD99, PSMB9, IMPDH2, RACK1, AKNA, ATF3, ADGRE5, ARIH1, TOB1, PDIA3, TXNIP, ACTR3, ANXA11, PARK7, ZFAND2A, SRRT, PRDX6, RBM39, RPS15A, CCND3, PFN1, C1QBP, TUBA4A, LYAR, SYTL3, RPL36A, IER5, SELL, ATP1B3, IQGAP2, RBMS1, IL10RA, EIF4B, PDCD4, LGALS12, NAP1L4, SQSTM1, CCNL1, PSMB3, RPL35, SMCHD1, IL32, COX4I1, VCP, RAB5IF, RPL21, GRK2, RBM25, MIDN, GBP5, ESYT2, CD55, CCL5, TNFSF9, POLR2A, GADD45B, NPM1, TUBA1B, PLAC8, PEBP1, VSIR, FTH1, HNRNPL, UBE2L6, RPS10, CLEC2B, NDFIP1, LCP1, EIF3I, RALGAPA1, LTB, MYH9, MSN, ITPKB, HLA-DRB1, ARPC1B, FAM177A1, TSPYL2, RPS23, CLEC2D, TPI1, LEF1, SNRPD3, EIF4A3, GSTP1, NR4A3, SRSF7, SURF4, CELF2, CDKN1B, PRELID1, HLA-DQA1, EEF1A1, ARHGAP15, TTC3, HSP90AA1, ITGB2, PSMB6, ALKBH7, ARAP2, BZW1, ANKRD12, RHOB, CBLB, BCL2, BRK1, KLF3, RAB27A, S100A11, EEF1B2, ZNF331, DRAP1, RPL17, ARHGAP45, ZFP36L2, HMGB2, TCF7, PTP4A1, PGAM1, RGS21, TMEM59, TSPO, FOSB, CD3D, CCSER2, RSRC2, RPS18, DDX18, CAMK4, H2AX, UBC, HERPUD1, SON, DNAJA1, CDC42SE1, EIF4A2, CD7, RPS28, CEMIP2, TAX1BP1, HSPA5, PIM1, EID1, FLNA, CSRNP1, RPL18A, TMBIM6, TSC22D3, EIF3M, RPS21, USP3, NACA, SERF2, SELENOH, CRIP1, RPL3, DYNC1H1, RPS2, MAP3K2, BIRC3, DUSP4, CYCS, CCR7, DUSP5, ENO1, ACTR2, UBE2B, EVL, SRSF11, ZNF706, CDK2AP2, SDCBP, GBP2, CD5, SLC38A2, RGCC, AP3S1, PPP1R2, HSPD1, SPTAN1, PSIP1, WDR74, NHERF1, SUN2, SMAP2, MRPL18, TMEM123, TRAPPC11, DOK2, LGALS1, JUNB, SYAP1, PMAIP1, AOAH, PPP1R15A, HSPA1A, FOS, VCAM1, MARCKSL1, PRDM1, CXCL13, PSMB10, DBI, NCOR1, EIF5, TMEM50A, HCST, RPL13, SELENOK, COX6A1, RPS29, CD69, SATB1, AHNAK, TLN1, ATM, RPL22L1, RPL4, TGFB1, ATP5MC2, NUCB2, DDX3X, RPL6, FLT3LG, CD44, CCT3, PDE4D, CITED2, PRDX1, HLA-DQB1, RPL7A, TNFSF8, SNX3, ANP32B, RPS14, EMB, FABP5, IQGAP1, ARPC3, SYNGR2, S100A4, ATP5MC3, MCL1, RIPOR2, DDIT4, RNF213, ABLIM1, RBMX, COPE, UQCRB, RPS4X, S1PR1, SRI, SEMA4D, H2AZ1, APMAP, BHLHE40, H4C3, CD8A, SLC2A3, STAT3, BTF3, RPS3A, STK4, RPS27A, SH2D1A, SERTAD1, GNB2, SLC38A1, WDR83OS, GZMH, CTSC, ATF7IP, BACH2, CACYBP, HLA-DPA1, CD27, PPP1R16B, HLA-C, UTRN, HNRNPLL, LAG3, EIF3E, RPL31, MYADM, JUN, PSME2, PSAP, XBP1, PTMS, RPL27, DUSP11, RPS13, PTPRC, HLA-DRA, PPP1CA, RABAC1, ZFP36, MAML2, PDIA6, ANXA2, CXCR4, ITGA4, S100A10, REL, UBXN4, IRF2BP2, DOCK8, RPS7, IFITM1, WIPF1, NDUFV2, LGALS13, GZMK, ZFAND5, CD48, HNRNPUL1, TNFRSF1B, RPS11, ZBTB38, CRYBG1, RPL30, TRAPPC1, RPS24, NFE2L2, RPS17, SOD1, KLF6, SELPLG, TERF2IP, EVI2A, CAPZA1, DYNLL1, HLA-DPB1, COX8A, PTP4A2, PABPC1, TLE4, STIP1, SLBP, SLC7A5, ANKRD11, SARAF, MYLIP, METRNL, PRDM12, GPRIN3, FYN, RPLP2, IL7R, RAN, PIK3R1, HLA-DRB5, EIF3H, FAM107B, H1-10, RPS20, STK17A, NELL2, ISG15, RPL12, GAPDH, ITGB1, JPT1, POLR2E, IL2RB, RTN4, IFI16, SEM1, BAG3, HSPA1B, NR3C1, RNF125, NDUFS6, LDHA, PLAAT4, CNIH1, KDM6B, ITK, HNRNPU, ST13, RANBP2, B4GALT1, ERC2, ARPC2, TPT1, TC2N, HAVCR2, PSMB8, SLFN5, SAMHD1, SMG1, EEF2, NCK2, DUSP21, CSNK2B, SEC61B, CCNH, ZEB2, RPL7, RPL10A, SRRM2, NAP1L1, TAGAP, CD82, RNF149, CAST, ACTN4, ITM2A, S100A6, PPA1, ISG20, RPS4Y1, SFPQ, RPL24, RPL35A, CYTIP, CHORDC1, CST7, SH3BGRL3, COX5A, ANXA1, CLIC1, RPS15, RPL19, ARID5B, RPL22, AHNAK2, FUS, SNRK, ANXA13, PRDM11, JUND, AREG, IRF1, AKAP13, EFHD2, ARHGAP9, DSTN, CFL1, SELENOW, RPS8, RPL5, VDAC1, LDHB, NUDC, YPEL5, PRMT2, ATP6V0E1, FKBP8, TAP1, NEU1, CXCR6, CDK17, GZMM, IFRD1, WNK1, SMDT1, GPCPD1, HNRNPA2B1, ATP5MF, NHP2, SERINC1, PRRC2C, TRMT112, RGS2, POMP, NOP58, RPS6, MT2A, PPM1G, LMNA, OXNAD1, MYL6, TFRC, RAC1, PLP2, UBA52, RPS3, APEX1, RNF138, PAXX, PRDX5, ABHD17A, CANX, MBP, PARP8, RUNX3, FBL, LSR, ARF5, MIF, STK17B, IL16, NSD3, KLF2, ORAI1, SEC11A, SPCS1, NME2, NFKBIA, RPL15, CHD2, HSPE1, EML4, MYL12A, NOSIP, FKBP5, EWSR1, DDX17, TAF7, SET, ANXA6, VASP, ELF1, CHD1, ACTN1, RPL39, ETS1, NIBAN1, PTPRCAP, GPR183, ATP5IF1, HERPUD2, RPL29, RPL9, ARGLU1, RPL36, COTL1, TRABD2A, C12orf57, IFNG, ARID4B, EIF4G2, TLE5, MDH2, GZMA, SNX9, GNLY, GNG5, MORF4L2, SIK3, UBB, PPP2R5C, ATP5PF, USP15, UXT, IL2RG, TAGLN2, PTPN22, YWHAQ, ST3GAL1, RPL32, FCMR, PRF1, SRP14, GIMAP7, CD74, S1PR4, EMP3, ZC3HAV1, CFLAR, ANXA5, RHOA, DNAJB1, SF3B1, SUMO2, CTSW, IKZF1, PRKCH, EEF1G, BBLN, KLRD1, SYNE2, GGA2, HSPA8, FYB1, SP100, LSP1, RPL34, MGAT4A, BUB3, SPN, LYST, SKIL, EIF5A, DNAJB11, PDE4B, APOBEC3G, CCL4, IER2, VIM, GLS, SSH2, RPL11, PRR13, RPLP0, CSDE1, FAM3C, ATP5F1D, MAL, ATRX, DOCK10, RCAN3, CAPZB, TMEM243, HIF1A, BTLA, SAT1, HSPH1, HNRNPA3, SAP18, PSME1, DUSP2, PRKX, NDUFA13, RASA3, NR4A2, BRD2, FGFBP2, SPON2, LITAF, RPL10, C19orf53, H3-3B, BIRC2, SH2D2A, HSPB1, RPL28, COX7C, TIGIT, MOB4, BCLAF1, TOMM7, RAC2, DDX6, P4HB, GZMB, RSRP1, EDF1, RPL18, FKBP1A, FNBP1, PHLDA1, COX5B, LRRFIP1, IDS, CD2, CD247, CYBA, ZFP36L1, CALM3, RASGRP2, EIF3L, PSMD8, NSA2, EZR, KMT2E, PPDPF, VPS37B, RPS12, CDC42SE2, PIM3, OAZ1, CRTAM, PIP4K2A, HSP90B1, CD6, STAT4, RPS9, DNAJB6, DEDD2, RNF19A, SIRPG, CCT8, VPS51, ARL4C, SIPA1, CD8B, SAMSN1, RPL14, AHSA1, BANF1, PIK3IP1, RPL13A, NKG7, HSP90AB1, GUK1, SF1, ALOX5AP, UBE2S, CD81, TNKS, RPL37A, HNRNPA1, CD52, RPL27A, CLK1, RPL26, ADAR, G3BP2, HNRNPH1, HSPA9, IKZF2, MT-CO1, NOP53, RPS16, STAT1, ACTG1, IKZF3, FOSL2, MACF1, FKBP4, TNFAIP3, PSMB1, GABARAP, HSPA4, SLA, TGFBR2, IFITM2, TANK, NGFR, PDE3B, MCUB, RSL1D1, RGS11, SUB1, LY6E, RPL37, GSPT1, RNASEK, RPL38, ARLN, TENT5C, PKM, HSPA6, PTGES3, ARRDC2, UBE2K, ZBTB1, MAPRE2, CCT4, TUBB4B, FOXP1, RPL23, TOX

Column: 41467_2026_74076_MOESM7_ESM.xlsx-Fig_S3a-gene
Genes (779): AKAP13, SCAND1, CCL4, WIPF1, AP3S1, PTGES3, WDR83OS, ATP5MF, HAVCR2, FLNA, SEMA4D, EIF3M, FAM3C, NR4A2, DDIT4, SLC38A1, FYN, SERINC1, DOCK10, LYAR, RPS8, PDE3B, RPS13, ZNF331, YWHAQ, ANXA6, FGFBP2, HLA-DPB1, USP15, UBA52, MYH9, TAF7, CD63, RPL27A, XBP1, TTC3, CELF2, FOS, RPS28, EWSR1, CTSC, NELL2, PPDPF, RSRC2, CFL1, PLP2, HSPE1, EIF2S3, YPEL5, CLEC2B, HNRNPU, PRMT2, RPS9, LAG3, NHP2, SOCS3, LY6E, CST7, CLEC2D, FLT3LG, CCNL1, ATRX, RPS21, JUN, RPL39, RPL36A, ARIH1, SYNE2, SRP14, NUDC, PSME2, MCUB, RIPOR2, UBXN4, TSPYL2, HSPA5, SPOCK2, PTP4A1, TIGIT, HSPB1, H3-3B, SIK3, VASP, ATP5F1E, PKM, GGA2, CSDE1, ZFAND2A, KLRD1, VPS51, SFPQ, RPL32, COX4I1, KMT2A, CDC42SE1, ELOB, RBM39, PLAC8, GABARAP, ST13, ZBTB1, SON, SERF2, PSMB1, HLA-DQB1, ABLIM1, FKBP5, COX6A1, CAPZB, CTSW, SOD1, SAT1, IFRD1, RPL5, TLE5, MORF4L2, RPL9, GUK1, SPON2, RAN, BAG3, SMG1, EIF5, TUBA4A, CCT3, IL7R, CD69, TUBA1B, RPL6, IL2RB, C1QBP, PPP2R5C, IRF2BP2, JPT1, PTPRCAP, H2AX, C12orf57, ST3GAL1, NSA2, FTH1, PPA1, RPS15, PABPC1, TENT5C, MSN, KMT2E, GNG2, LMNA, HNRNPA1, UQCR10, CLIC1, HMGB2, CHORDC1, IL16, RPS12, ATF7IP, RPL31, RPL3, DOK2, SEC11A, ITGA4, HSPA4, CRYBG1, RPL8, KLF3, BTF3, SNX3, PITPNC1, PRKCH, HERPUD2, TLE4, EIF4A3, ARPC1B, CRTAM, TUFM, RPS11, PRDX1, ITGB2, CBLB, BBLN, HSPA6, MYLIP, MARCKSL1, FUS, FCMR, BHLHE40, PSMB6, GNB2, RPL30, LTB, SLFN5, EEF1B2, CD247, ARRDC2, ETS1, CD48, RPS25, GPR183, RPL14, DDX18, ARPC2, PDIA6, SELENOK, CDK17, UBB, NSD3, CD8B, GZMM, FNBP1, WNK1, RPL13A, PAXX, RPS15A, H4C3, ACTN4, PARP8, PRRC2C, APMAP, TRMT112, MT2A, CDK2AP2, SMCHD1, TNFAIP3, ARPC3, FAM107B, TMEM123, RESF1, EEF2, TPI1, GSTP1, POLR2A, IFI6, CSNK2B, HLA-C, CXCR3, RNF138, UBE2S, RHOA, ZFP36, AHNAK, BCLAF1, TCP1, PPP1R2, STK4, SUB1, TANK, SPN, PTP4A2, HSP90AA1, ODC1, S1PR1, MAP3K2, FYB1, NACA, SRSF11, CTLA4, DUSP1, DYNLL1, ARHGAP9, IKZF2, ATP6V0E1, H1-10, LYST, UBC, BTG2, CITED2, MRPL18, STAT4, DOCK8, RPL11, NUCB2, ANXA5, PTPRC, ATP5IF1, RPL4, SYAP1, CYCS, BANF1, EGR1, IL32, SNRK, SET, SELPLG, RPL24, RANBP2, EIF3F, USP3, CREM, RPS7, RPL29, RGCC, SLC38A2, MCL1, RPLP0, ATP5PF, ATP5MC3, ZBTB38, NME2, RPS2, CD27, PPP1R16B, RAP1B, VDAC1, SNRPD3, S1PR4, EIF5A, ANXA1, CACYBP, SLC2A3, STAT1, RSL1D1, TPT1, EIF3H, HNRNPL, SELENOH, CALM3, DBI, PRKX, PTPN22, NAP1L1, RAC2, RPSA, TOX, TAPBP, NCOR1, MACF1, PPM1G, CD6, PSMB10, FKBP1A, RBMX, NIBAN1, RNF149, NOP58, NPM1, COX5B, SH2D1A, UBE2L6, CHD2, LEF1, RPL10, EIF4A2, TGFBR2, VIM, GADD45B, AREG, GBP2, CXCR4, RGS2, IL10RA, ANKRD11, UBE2B, COTL1, NOSIP, CD82, FXYD5, STAT3, NFKBIA, SRI, SKIL, UQCRB, STK17A, SAP18, REL, MDH2, SNX9, WDR74, TSC22D3, UXT, IQGAP1, RPS3, VPS37B, SELENOW, ZNF706, FOXP1, TGFB1, HNRNPA2B1, TSPO, RPL37, HSP90B1, KLF2, SYNGR2, TCF7, ARID5B, CAST, LDHB, RACK1, PDCD4, LGALS1, CD96, ARHGAP15, GZMK, RNASEK, RPL19, RASA3, PHLDA1, GLIPR1, KDM6B, ISG20, VCAM1, PIM1, DDX6, MBP, B4GALT1, SLBP, TXNIP, ITK, RPS23, PSIP1, CAPZA1, EMP3, PSMB3, S100A10, PSAP, SP100, IFI16, DNAJB6, IDS, TAX1BP1, CDC42SE2, SPCS1, ITGB1, ZFP36L2, ENO1, ISG15, AOAH, HSPD1, FKBP8, COX5A, MGAT4A, NAP1L4, SMDT1, VCP, NOP53, LITAF, HSP90AB1, S100A11, RPS29, LRRFIP1, GZMH, EID1, GAPDH, CHD1, SRRM2, EIF4G2, SF1, PFN1, DSTN, RPS27A, RGS1, DNAJB1, IKZF1, DEDD2, CD2, ITM2A, FAM177A1, SERTAD1, BACH2, RNF19A, LSR, RPL23A, CAMK4, ZC3HAV1, ALOX5AP, ACTR2, GZMB, RPS3A, METRNL, HLA-DRB1, TOMM7, RPL34, CD8A, NR3C1, ATP1B3, CD5, TMBIM6, EIF4B, SOCS1, MYL12A, PEBP1, LCP1, S100A4, SRRT, ESYT2, APOBEC3G, CYTIP, EML4, P4HB, RPS4X, SDCBP, IL2RG, RPL22L1, ARLN, ANXA2, FOSL2, DUSP2, RABAC1, ALG13, RBM25, CNIH1, IFITM1, CXCL13, ARF5, H2AZ1, RPS5, RALGAPA1, PDIA3, STK17B, PPP1CA, FTL, POLR2E, GNLY, RNF125, TMEM243, FABP5, MAL, PRR13, GLS, PSMB9, BIRC2, HSPA1A, CD3D, PIK3R1, COX7C, LDHA, RPL18A, SAMSN1, FOSB, CCR7, RPL38, SURF4, NCK2, CD52, RPL23, CD7, ELF1, SC5D, GNG5, PDE4D, PIM3, SARAF, ARHGEF1, RBMS1, PDE4B, SELL, RPL27, TAGLN2, PRELID1, TRAPPC1, RASGRP2, PIK3IP1, NDFIP1, NDUFA13, C19orf53, MBNL1, SLA, DRAP1, SIRPG, CD99, IER2, G3BP2, CD55, RPS10, SH3BGRL3, BST2, MT-CO1, RPS20, PARK7, ANKRD12, SYTL3, NFE2L2, RPL35, EFHD2, TOB1, HSPH1, NDUFV2, NDUFS6, GBP5, SPTAN1, RAB5IF, CEMIP2, PGAM1, ACTR3, DUSP5, CANX, IQGAP2, BUB3, PSMB8, HNRNPUL1, PRDX6, NEU1, JUND, SAMHD1, GSPT1, FBL, JUNB, RPL22, OXNAD1, PDE7A, SMAP2, RPL15, RPL7A, HERPUD1, TLN1, PSMD8, ADGRE5, RPL26, CD74, GRK2, NFKB1, HNRNPLL, IFNG, RPL10A, ARL4C, SQSTM1, RPS16, PRDX5, CNOT6L, ARAP2, SIPA1, SUMO2, RPS18, NKG7, ACTG1, BIRC3, RPL7, TMEM59, CYBA, IDI1, LSP1, PTGER4, ANP32B, DYNC1H1, SUN2, TC2N, AKNA, PTMS, MAPRE2, UTRN, EVL, BCL2, EIF3L, CD81, COPE, RPL37A, ATF3, ORAI1, CCSER2, RPL13, POMP, RPL36, MOB4, RSRP1, RAB27A, RCAN3, GIMAP7, ALKBH7, ID2, HIF1A, RPS6, RPS4Y1, PRF1, BRK1, ATP5MC2, RPL21, DDX3X, RPS14, HCST, CFLAR, RTN4, CCNH, RAC1, SSH2, EMB, RPL17, ITPKB, VSIR, MIDN, DDX17, HSPA1B, EZR, GPCPD1, TUBB4B, ATM, DUSP4, RGS10, RPL28, EDF1, EIF3I, CCT4, GZMA, DNAJA1, CCND3, CDKN1B, HNRNPA3, MAML2, SEC61B, RPS24, HLA-DRB5, RUNX3, TNFRSF9, S100A6, ZEB2, RPLP2, TNFRSF1B, PLAAT4, RPL35A, GPRIN3, SEM1, TRABD2A, PSME1, ATP5F1D, PRDM1, BZW1, SH2D2A, CRIP1, JAK1, SSR4, CCL5, CSRNP1, AHSA1, TAGAP, NUP98, FKBP4, IFITM2, OAZ1, SATB1, ACTN1, NR4A3, CXCR6, RPL12, NHERF1, CCT8, ADAR, EVI2A, HLA-DQA1, APEX1, ARID4B, CLK1, SF3B1, EIF3E, STIP1, MYADM, SLC7A5, RPL18, CD44, HLA-DRA, TMEM50A, ARGLU1, ABHD17A, TAP1, TERF2IP, ZFP36L1, MIF, KLF6, RPS17, HLA-DPA1, ZFAND5, EEF1G, IRF1, SRSF7, TNFSF8, EEF1A1, HNRNPH1, ARHGAP45, IMPDH2, PPP1R15A, MYL6, BRD2, HSPA9, COX8A, RHOB, RNF213, IKZF3, PMAIP1, TNFSF9, PIP4K2A, HSPA8, IER5

Column: 41467_2026_74076_MOESM7_ESM.xlsx-Fig_S5d-gene
Genes (372): LCP2, SRGN, IFI6, GSTP1, MIF, CTSC, SH3BGRL, SH3BGRL3, P4HB, UBE2V1, UBB, ELMO1, PAXX, MTHFD2, ARPC2, SEC61B, TNFSF8, NDUFB4, UBC, TOMM5, ATP5MF, SOD1, KRTCAP2, YWHAQ, ARF5, ATP5PF, CCDC6, KLF6, DUSP2, CD74, DRAP1, SELENOW, CSK, PRELID1, RNF19A, ARL6IP5, TRMT112, VAMP8, NEDD8, TOX, CORO1A, CD63, ARF1, HLA-B, OTUB1, HLA-C, RNF213, CIAO2B, SNX9, RPN2, ARPC1B, SUMO2, FAM107B, PSMB1, CITED2, SUB1, BATF, CCL4, UBE2L6, CORO1B, FKBP5, BRK1, TMEM59, CD27, SF3B5, SH3KBP1, PPP1CC, COX5A, TSPO, SELPLG, ATP5MC3, PDCL3, CRIP1, NFATC2, SCAND1, CD2, FYB1, RUNX3, CD3D, ARL6IP1, SERF2, DPP7, BBLN, TAP1, SDF4, PTMS, COX6B1, OAZ1, UBE2S, GPI, KAT6B, SEC11C, ISCU, MYL6, RNASEK, PPP2R5C, DUSP5, UBE2I, GPRIN3, GABARAP, PHACTR2, NHERF1, ITGA4, HLA-DRB1, TENT5C, S100A11, UBL5, CD7, BCAP31, PSMA7, RALY, HSPB1, REEP5, GBP2, SUMO1, RAC2, MAP3K8, H1-10, PPP1CA, TMEM50A, ZFAND5, EDF1, HLA-A, LAMTOR4, MOB4, NDUFV2, ANXA5, ITGB2, ARPC3, SEC11A, HSP90AA1, REL, NDUFA13, PKM, LIMS1, GAPDH, PSMB6, CDV3, AKNA, IL6ST, HIF1A, RAB11B, GBP5, ISG20, CD81, DBI, TLN1, RAC1, ATP6V1F, ELOB, RGS1, PSMB3, TIGIT, DUSP4, CLIC1, COX6A1, PHLDA1, COPE, CH25H, CFLAR, PSMB8, CD52, CTLA4, PSMA6, GABARAPL2, COTL1, SEM1, PRDM1, TOX2, PPM1G, CST7, HMGN1, TUFM, SRSF9, FKBP8, HCST, PPP2CA, SPCS1, ACTN4, SAMSN1, CXCR6, MYL12B, ACTB, SYNGR2, ATP6V0E1, CCL5, TNIK, CYBA, TSTD1, PIM2, RABGAP1L, PIM3, CD3E, AP3S1, ENO1, GLCCI1, CD247, RGS2, LITAF, ATP5F1E, WTAP, ARAP2, GNB2, HLA-DPB1, TNFRSF4, RHOA, AP2M1, SIAH2, CBLB, TRAPPC1, NR3C1, METRNL, VCP, CRYBG1, TP53BP2, FOXN2, IFITM1, PDIA6, PSME2, PSMD8, CIB1, SRP14, GNG5, MAT2B, WDR1, NAP1L4, LMAN2, WIPF1, JPT1, CTSB, NDUFB2, PLAAT4, SSR4, PPP4C, CD82, PRKCH, DYNLL1, ECH1, NDUFA6, POMP, SCAMP2, BSG, NDUFB10, CFL1, WDR83OS, EID1, HLA-DPA1, PSMB9, AGFG1, S100A4, CXCL13, MAF, CSNK2B, NDUFA1, EFHD2, ANXA6, DYNLRB1, IFITM2, B2M, ZBTB38, TMEM258, SIRPG, MBD2, COX8A, RAD21, CD4, HMGB2, ID2, TMED9, CAP1, PEBP1, PGAM1, TNFRSF1B, HNRNPLL, FABP5, UQCR10, PTP4A2, JUNB, RASGRP1, TXN, GNAI2, WNK1, PSMB10, AKAP13, GZMK, FKBP1A, SOCS1, RASAL3, RAN, UQCR11, MDH2, IL2RG, DEK, LY6E, ZFP36L1, IQGAP1, UQCRQ, HSPE1, LAT, SHISA5, TAX1BP1, TNFRSF18, LCK, CNIH1, LYST, BUB3, MT2A, PDCD1, GUK1, CPSF6, ATP5MC2, ACTG1, LSP1, IL10RA, FOXO1, VPS28, CACYBP, PFN1, SAT1, CAPZB, CXCR3, SH2D2A, H2AZ1, IQGAP2, PRDX5, GIMAP4, LAG3, SLA, BAX, ATP6V0B, ALOX5AP, STT3B, PTPRCAP, TMSB4X, ORAI1, CD99, LDHA, DDOST, CHST11, WAS, LDLRAD4, GMFG, RAB1B, VSIR, PARK7, PPIB, IL32, BST2, HERPUD1, IFI16, SPCS2, CALM3, LAMTOR5, ABHD17A, SH2D1A, NKG7, ARPC5, ICOS, ALDOA, YPEL3, RABAC1, SEC61G, PRDX1, TPI1, GZMA, PSME1, ITM2A, SMARCA2, TERF2IP, ARID5B, BHLHE40, MSN
